Paper: PMC12285087
Source: Rummagene, which extracts columns of genes from supplementary tables. Genes are given as human symbols even where the study used another organism, and not in the table's order.

Column: 12872_2025_4979_MOESM1_ESM.xlsx-Panel_genes-Unnamed_1
Genes (123): ABCC9, ACE2, ACTC1, ADRB1, AGK, ARHGEF15, ATP2A2, ATP6V1B2, ATRNL1, B2M, BAG3, BCL2L13, BDH1, BMAL1, C10orf88, CALR3, CAPZA2, CASQ1, CAV3, CCL2, CETP, CLOCK, COL1A1, COQ10B, COX8A, CRY1, CRY2, CXCL10, DES, DGAT1, DMD, DSC2, DSG2, DSP, EDN1, ERCC4, ERF, GAPDH, GLS, HIF1AN, HK2, IL6, IRF2, JUN, JUP, KCNIP2, LDB3, LEMD3, MAGEE1, ME2, MSX2, MYBPC3, MYH6, MYH7, MYL2, MYL3, MYLK, MYOZ2, NFKB1, NFKB2, NOS1, NOS3, NPAS2, NPPA, NPPB, PABPC1L, PCDHB15, PDK4, PER1, PER2, PER3, PHF2, PIK3R1, PKP2, PLEKHA3, PLN, POU5F1, PPIC, PPM1D, PRKAG2, PRKCB, PRPF38B, RAP2B, RFXAP, ROBO4, RPS18, RPS7, RYR2, SGCD, SLC25A4, SLC2A4, SLC9B2, SMAD2, SMAD3, SMAD4, SMNDC1, SOAT1, SOD1, SOX2, SPCS3, SPINT2, STARD3, STAT3, TBL1XR1, TBP, TBX2, TGFB1, TM2D1, TMEM139, TMEM43, TNF, TNNC1, TNNI3, TNNT2, TPM1, UBE2B, VCL, VEGFA, VTN, WDR44, WEE1, XPNPEP3, ZNF704

Column: 12872_2025_4979_MOESM2_ESM.xlsx-Supplemental_table_2-Supplemental_Table_2_Significant_differentially_expressed_genes_in_cells_exposed_to_ECE_compared_to_control
Genes (23): ABCC9, ATP2A2, ATRNL1, BAG3, COX8A, CRY2, DES, DSP, IRF2, JUN, KCNIP2, MSX2, MYH6, MYL3, NPAS2, NPPB, PER3, PRKAG2, RPS18, RYR2, SOAT1, SOD1, TPM1

Column: 12872_2025_4979_MOESM2_ESM.xlsx-Supplemental_table_2-Unnamed_4
Genes (33): ABCC9, ACTC1, CASQ1, CRY1, GLS, HIF1AN, HK2, IL1B, ITGA5, LEMD3, MYBPC3, MYH6, MYH7, MYL2, MYL3, MYOZ2, NPAS2, NPPB, PDK4, PLEKHA3, RYR2, SLC2A4, SLC9B2, SMAD3, SMAD4, SMNDC1, SOD1, STAT3, TNNC1, TNNI3, TNNT2, TTN, VEGFA

Column: 12872_2025_4979_MOESM3_ESM.xlsx-Supplemental_Table3-Supplemental_Table_3_Significant_differentially_expressed_genes_in_cells_exposed_to_CSE_compared_to_control
Genes (53): ABCC9, AGK, ATP2A2, ATRNL1, BCL2L13, C10orf88, CASQ1, CLOCK, COL1A1, DGAT1, DMD, DSP, ERF, GLS, HIF1AN, JUN, JUP, LDB3, LEMD3, MSX2, MYBPC3, MYH7, MYL2, NPAS2, PABPC1L, PER3, PHF2, PIK3R1, PKP2, PLN, POU5F1, PPIC, RYR2, SLC2A4, SLC9B2, SMAD3, SMAD4, SOAT1, SPCS3, SPINT2, STARD3, STAT3, TBL1XR1, TBX2, TGFB1, TMEM139, TNNC1, TNNI3, TNNT2, VCL, WDR44, WEE1, ZNF704

Column: 12872_2025_4979_MOESM3_ESM.xlsx-Supplemental_Table3-Unnamed_4
Genes (39): ACE2, ACTC1, ATP2A2, BCL2L13, CASQ1, CCL4, CLOCK, CRY1, DES, ERCC4, HIF1AN, HK2, IRF2, ME2, MYBPC3, MYH7, MYL2, MYL3, MYOZ2, NPAS2, NPPA, PLN, SLC2A4, SLC9B2, SMAD3, SMAD4, SMNDC1, SOD1, SOX2, STAT3, TGFB1, TNF, TNNC1, TNNI3, TNNT2, TTN, UBE2B, VEGFA, VEGFB
